Paper: PMC8733431
Source: Rummagene, which extracts columns of genes from supplementary tables. Genes are given as human symbols even where the study used another organism, and not in the table's order.

Column: 41109_2021_Article_435.nxml--Non-interacting_genes_from_Negatome_2_0
Caption: non-interacting genes from the Negatome 2.0 database as a true-negative set (listed in Table **5**)  List of the first 100 pairs of non-interacting genes from the Negatome 2.0 database.The column “SOURCE” indicates the starting gene, instead the column “TARGET” indicates the gene to which the action of the source gene is directedTARGETMAD1L1EGFRLIFRLIMK1FLT1ACTBKDRSTAT1PIK3R2RPS6KA1RPS6KA3MAP3K2MAP3K3SMAD3TNFRSF10ATNFRSF10BTSC1TNFRSF14ANAPC10JAK2TRPC6RBCK1TSC2CDK2CCNA1TLR4F11RCLDN1TJP1IRF3CDKN1BSHC1FLT4RAMP1RAMP2RAMP3F8CREB3L2
Genes (33): ERBB2 HDAC2 IL15 CD274 IL4R IL1A CD74 CTNND1 FOXO1 DVL1 EIF3I EP300 CCND1 HSPA4 AKT1 CD3G BMPR1A CSF2 ARAF CDKN1B GRAP2 ETS1 IL22 BMPR1B CCR3 HIPK2 KDR BCL10 CTNNB1 BMPR2 IGF2 BCL2L1 DKK1

Column: 41109_2021_Article_435.nxml--Unnamed_1
Genes (44): APC IL2 BAX NOTCH1 BMP2 IL3RA FLT1 RELA CD28 MAVS ACVR2A CD44 BCL2L1 MCM2 BIRC3 IL10RA TSC1 EGFR BCL2 CTNND1 TGFB1 CTNNB1 TGFBR1 WNT1 MDM2 ZAP70 IL2RA SOST DDIT3 CTNNA1 CCL4L2 ACVR1 IGF1R IL13 CTLA4 CBL CREBBP BMP5 PIK3R2 CCL3 SOS1 HSP90AA1 ICOS BMP6

Column: 41109_2021_Article_435.nxml--Unnamed_2
Genes (38): YWHAB TFDP1 PKN1 PARD3 RBL2 TICAM1 TJAP1 PDGFC NFKBIA STIM1 VWF RIPK1 TNF PFN4 PGF TSC1 TRADD SFN YWHAE PKN2 RB1 YWHAZ SMAD1 PIK3CG TBC1D7 TRAF6 NCK1 VAV1 SH3KBP1 PIAS3 VEGFC SOCS3 SMAD4 VIPR2 VEGFB OSM MAD2L2 TANK

Column: 41109_2021_Article_435.nxml--Unnamed_3
Genes (38): F11R SHC1 PIK3R2 TNFRSF14 RAMP3 CREB3L2 TRPC6 LIFR CDKN1B TSC1 FLT4 CCNA1 MAP3K3 ACTB SMAD3 KDR RPS6KA1 RPS6KA3 RAMP1 STAT1 TSC2 TNFRSF10A JAK2 TNFRSF10B F8 LIMK1 TJP1 RBCK1 CLDN1 CDK2 MAD1L1 TLR4 ANAPC10 MAP3K2 FLT1 RAMP2 EGFR IRF3
